Paper: PMC9902490
Gene lists read by software from the paper's tables and supplementary files (Rummagene). Names were converted to human gene symbols, whatever the organism studied; row order is not kept.

Column: 41598_2023_28117_MOESM1_ESM.xlsx-Table_2_top_50_monocyte-Gene; 41598_2023_Article_28117.nxml--Label
Caption: Supplementary Information 1
Genes (24): MPC1L, MUC6, EBI3, MIXL1, CXCL2, ARC, ABCG5, RASGEF1B, ZC2HC1B, CXCL8, C11orf86, TNFAIP6, TLR7, CXCL3, HPGDS, RGS1, GPR151, CXCL10, SULF2, MMP1, TNFAIP3, VSNL1, SLC22A3, CCL20
